Source: Rummagene, which extracts columns of genes from supplementary tables. Genes are given as human symbols even where the study used another organism, and not in the table's order.

Genes (16): CYP17A1 CYP3A4 CYP7A1 CYP27A1 CYP11A1 HSD3B1 HSD17B3 SRD5A2 CYP11B2 SRD5A1 HSD3B2 CYP21A2 CYP19A1 STAR CYP27B1 CYP11B1
Column: v1.xml-Table_1-Gene

Genes (14): NR3C2 AR RARA RARG RARB ESR1 ESR2 RXRA PGR THRA RXRG THRB NR3C1 RXRB
Column: v1.xml-Table_2-Gene

Genes (16): PRL TSHB GNRH1 CCK SST GCG LHB INS FSHB GH1 POMC ADIPOQ OXT TRH SCT GAST
Column: v1.xml-Table_3-Gene

Genes (17): TRHR LEPR INSR TSHR GHR SSTR1 LHCGR AVPR1A SCTR FSHR GNRHR OXTR MC1R CCKBR GCGR PRLR CCKAR
Column: v1.xml-Table_4-Receptor_gene

Paper: PMC4071959
